Gene lists read by software from the paper's tables and supplementary files (Rummagene). Names were converted to human gene symbols, whatever the organism studied; row order is not kept.

Genes (890): ABI1, ABI2, ABLIM1, ACACA, ACBD4, ACIN1, ADAM17, ADD1, ADD3, ADNP, AFF4, AFTPH, AGAP1, AHNAK, AHNAK2, AKAP13, AKAP17A, AKAP5, AKAP8, AKAP8L, AKT1, ALKBH5, ANK3, ANKHD1-EIF4EBP3, ANKIB1, ANKRD17, ANKRD50, ANKRD54, ANLN, ANP32A, ANP32B, ANXA2, APC, APEH, ARAF, ARFGAP2, ARHGAP1, ARHGAP10, ARHGAP12, ARHGAP39, ARHGAP5, ARHGEF12, ARHGEF19, ARHGEF2, ARHGEF5, ARHGEF7, ARID1A, ARID4A, ARID5B, ARK2N, ARL6IP4, ARPP19, ASCC2, ASPH, ASPM, ATAD2, ATF7IP, ATF7IP2, ATP11A, ATP7B, ATRX, ATXN1, ATXN2, AXIN2, BABAM1, BAD, BAG3, BAG6, BAIAP2, BANF1, BCL11A, BCL9, BCL9L, BCLAF1, BET1, BLTP1, BMS1, BOD1L1, BRAT1, BRIP1, BRMS1, BRWD1, BUD13, C11orf52, C12orf43, C17orf75, C19orf33, C1orf116, C1orf21, CABIN1, CACTIN, CADPS2, CAMSAP2, CAMSAP3, CAP1, CAP2, CARMIL1, CASKIN2, CBLC, CBX3, CBX5, CC2D1B, CCAR2, CCDC25, CCDC61, CCDC86, CCDC88A, CCDC9, CCPG1, CCT2, CD2AP, CD46, CDC20, CDC26, CDC42BPA, CDC42EP1, CDC42EP4, CDCA2, CDK1, CDK11B, CDK12, CDK13, CDK16, CDK18, CDKN1A, CENPE, CEP131, CEP170, CEP170B, CEP250, CEP43, CEP55, CERT1, CGN, CHAF1A, CHD2, CHD4, CHD8, CHMP2B, CHTF18, CIAPIN1, CIC, CIRBP, CIZ1, CKAP4, CLASP1, CLASRP, CLCC1, CLDN2, CLDN4, CLDN6, CLIP1, CLK1, CLTA, CNNM3, CNOT12, CNOT3, COBL, COG1, COMMD3-BMI1, CPD, CPSF1, CRAMP1, CRYBG2, CSTF3, CTDSPL2, CTIF, CTNNA1, CTNND1, CTR9, CTTN, CTU2, CWF19L2, DAP, DAXX, DBI, DBNL, DBR1, DCAF8, DCK, DCP1A, DCP1B, DDX10, DDX23, DDX3X, DDX41, DDX50, DEK, DENND4B, DENND4C, DENR, DHCR7, DHX36, DHX38, DKC1, DLC1, DLG1, DMWD, DNAJB2, DNAJC30, DNM2, DNMBP, DNMT1, DNMT3B, DOCK1, DOCK4, DOCK5, DPYSL2, DPYSL3, DSC2, DSG2, DTD1, DUT, DVL2, DYNC1I2, DYNC1LI1, DYNC1LI2, DYNC2I1, DYRK1A, E2F8, ECT2, EEF1D, EFHD2, EGFR, EIF2AK1, EIF3A, EIF3B, EIF4B, EIF4EBP1, EIF4ENIF1, EIF4G1, EIF4G3, EIF5, ELF2, ELL2, EMD, EML4, ENAH, EPB41, EPB41L1, EPB41L2, EPB41L4B, EPHA2, EPS8L2, ERBB2, ERBB3, ERICH1, ERMP1, ESCO2, ESYT2, ETV6, FAF1, FAM110B, FAM117B, FBXL20, FBXO30, FHDC1, FIP1L1, FLII, FLNA, FLRT3, FLVCR1, FMC1-LUC7L2, FMN1, FNBP4, FOXC1, FOXP1, FTO, FTSJ3, FXR1, FXR2, GABPA, GATA4, GATA5, GCOM1, GIGYF2, GLCCI1, GLYR1, GNAS, GOLPH3, GPATCH4, GPATCH8, GPI, GPR161, GPRC5B, GRWD1, GSE1, GTF2F1, GTF2F2, GTF2I, GTF3C1, GTF3C2, GTPBP1, GYS1, H1-10, H1-3, H1-4, H1-5, H2BC13, HABP4, HDAC2, HDGF, HDLBP, HECTD1, HERC1, HIGD1A, HIRIP3, HMGA1, HMGA2, HMGCS1, HMGN1, HMGN3, HNRNPA1, HNRNPUL2, HRH1, HSP90AA1, HSP90AB1, HSPA8, HSPB1, HSPH1, HTATSF1, HTT, HUWE1, ICE1, IFIT3, IGF2R, INAVA, INF2, ING5, INTS1, IRF2BP1, IRF2BPL, ITGA3, ITGB4, ITPKB, ITPRID2, IWS1, JADE3, JCAD, JMY, JPT1, JPT2, KANK2, KAT5, KATNB1, KCMF1, KDM1A, KDM1B, KDM2A, KDM3A, KDM5A, KDM5C, KIAA0232, KIAA1217, KIAA1671, KIDINS220, KIF15, KIF23, KIF4A, KIFAP3, KIZ, KLC1, KLC2, KLF12, KLHDC4, KMT2D, KMT5B, KNL1, KPNA2, KPNA3, KRT17, KRT18, KRT19, KRT8, KTN1, LAD1, LARP1, LARP1B, LARP4B, LARP7, LBR, LEMD3, LEO1, LIG1, LIMA1, LLGL2, LMNA, LMNB1, LMNB2, LMO7, LMTK2, LRIG1, LRMDA, LRRC41, LRRC47, LRRFIP1, LSM14A, LSM14B, LSR, LUZP1, LYAR, MAGI1, MAML1, MAN2C1, MAP1A, MAP1S, MAP2K2, MAP3K1, MAP4, MAP4K4, MAP7, MAPK1, MAPK1IP1L, MAPK3, MAPK6, MAPRE2, MARCKS, MARCKSL1, MARK3, MAST4, MBIP, MCM2, MCM3, MCM4, MCRS1, MDC1, MECOM, MEPCE, METTL1, MEX3D, MFAP1, MGMT, MIA3, MID1, MIDEAS, MIF4GD, MISP, MKI67, MLF2, MLPH, MMACHC, MPHOSPH8, MSH6, MSX2, MT1X, MTDH, MTFR1, MTMR1, MTMR9, MTSS2, MYBBP1A, MYCBP2, MYO6, N4BP2, NACC1, NAP1L4, NASP, NBN, NCBP1, NCBP3, NCOA2, NCOA6, NCOA7, NCOR1, NDRG1, NEDD4, NEDD4L, NELFB, NELFE, NEO1, NES, NEURL4, NF1, NFATC2, NFATC2IP, NFIC, NGRN, NHS, NHSL1, NHSL3, NIFK, NIPBL, NKAP, NKIRAS2, NKRF, NKTR, NMD3, NMT1, NOC2L, NOL8, NOLC1, NOP14, NOP2, NOP56, NOP9, NOPCHAP1, NOTCH2, NPM1, NRBP1, NRDC, NSD2, NUCKS1, NUCLEOLIN, NUDC, NUFIP2, NUMA1, NUP153, NUP35, NUP88, NUP93, OCIAD1, OCLN, OGFR, OSBP, OSBPL8, OTUD7B, OXSR1, PABIR1, PABIR2, PAK1IP1, PAK4, PALLD, PALM3, PAPOLA, PARD3, PARD6A, PARD6B, PASD1, PATJ, PBK, PCBP2, PCGF6, PCM1, PCNP, PDCD4, PDE5A, PDLIM5, PDS5A, PDS5B, PEA15, PEAK1, PELP1, PEX1, PGRMC1, PHC3, PHF23, PHIP, PHLDB2, PHRF1, PIAS1, PIEZO1, PIF1, PIK3C2A, PKD2, PKN1, PKP2, PKP3, PKP4, PLCB3, PLEC, PLEKHA3, PLEKHA5, PLEKHG3, PLIN3, PLPP6, PLXNB2, PNKP, POF1B, POLA2, POLR3C, POP5, PPHLN1, PPIG, PPIL1, PPP1R12A, PPP1R13L, PPP2R5A, PRAG1, PRC1, PRKAR1A, PRKAR2A, PRKRA, PROX1, PRPF31, PRPF40A, PRR12, PRRC2C, PRRG1, PSEN1, PSIP1, PSMC1, PSMD1, PSME2, PSMG1, PTBP1, PTDSS1, PTMA, PTPN12, PTPN14, PTPN2, PUF60, PUS1, PWP1, PWWP2A, PWWP2B, RAB11FIP1, RAB11FIP5, RABGEF1, RAD23B, RAI14, RALGAPA2, RANBP2, RANGAP1, RAP1GAP, RAP1GAP2, RAPGEF6, RAPH1, RASAL2, RBBP6, RBBP8NL, RBM10, RBM15, RBM15B, RBM23, RBM25, RBM34, RBM42, RBM7, RBMX2, RBSN, RCC1, REPS1, RETREG3, RFC1, RHBDF2, RHPN2, RICTOR, RIF1, RING1, RIPOR1, RLF, RNF103-CHMP3, RNPS1, RPL22L1, RPL30, RPLP0, RPLP2, RPS26, RPS28, RPS6KA1, RPS6KA3, RPS6KA4, RRBP1, RRP15, RRP1B, RSF1, RSL1D1, RSRC1, RSRC2, RTN3, RUNX1, SAC3D1, SACK1B, SACK1G, SACK1H, SAFB, SAFB2, SART1, SART3, SCAF1, SCEL, SCFD1, SCLY, SEC16A, SEC62, SECISBP2, SEMA4B, SEMA4D, SEPTIN10, SEPTIN7, SEPTIN9, SETD2, SETD3, SGK3, SGTA, SH2D4A, SH3BP4, SH3KBP1, SHROOM3, SHTN1, SIPA1L1, SIPA1L3, SIRT1, SIX4, SKIC2, SLC12A2, SLC2A3, SLC38A6, SLC39A10, SLC9A8, SLK, SLTM, SMARCA4, SMARCAD1, SMARCC1, SMC1A, SMC3, SMC4, SMC6, SMG1, SMG5, SMG8, SMG9, SNCAIP, SNIP1, SNRNP200, SNUPN, SNW1, SNX17, SON, SORBS1, SORBS2, SORT1, SOS1, SOS2, SP110, SPAG7, SPAG9, SPEN, SPINDOC, SPRTN, SPTBN1, SRCAP, SRGAP3, SRRM1, SRRM2, SRRT, SRSF1, SRSF10, SRSF4, SRSF6, SSH3, STARD3NL, STK26, STK3, STK35, STMN1, STRN, STT3B, STX17, STX5, STXBP5, SUPT16H, SUPT5H, SURF6, SYNE2, SYNRG, SYTL4, TAB2, TAB3, TACC1, TANC1, TAOK3, TASOR2, TBC1D1, TBC1D10A, TBC1D10B, TBC1D15, TBC1D30, TBC1D4, TCEAL3, TCF20, TCOF1, TDRD3, TGFBR2, TGS1, THOC2, THRAP3, TIAM1, TICRR, TJP1, TJP2, TK1, TLE4, TLK2, TMEM201, TMEM245, TMEM45A, TMEM51, TMEM87B, TMOD3, TMPO, TMX1, TNFAIP3, TNFRSF19, TNFRSF21, TNIK, TNRC6B, TNS4, TOMM22, TOP2A, TOP2B, TOR1AIP1, TP53BP1, TP53BP2, TPD52L2, TPMT, TPX2, TRA2A, TRA2B, TRIM2, TRIM25, TRIM28, TRIM44, TRIOBP, TRIP12, TRMT112, TRPT1, TSC2, TSFM, TSLIG2, TSPAN13, TSR3, TTF1, TXLNG, U2SURP, UBAP1, UBAP2L, UBE2O, UBE3A, UBL7, UBR4, UHRF1, UHRF2, UIMC1, UNC13B, UNC45A, USP1, USP10, USP32, USP36, USP47, USP8, UTP18, VAMP4, VGLL4, VPS4A, WASHC2A, WBP4, WDR37, WDR4, WDR43, WDR62, WFS1, WIZ, WRAP53, XRCC1, XRCC6, YAP1, YBX1, YBX3, YEATS2, YTHDC1, ZBTB11, ZBTB21, ZC3H11A, ZC3H13, ZC3H14, ZC3H15, ZC3H18, ZC3H4, ZC3HAV1, ZCCHC8, ZCRB1, ZDHHC5, ZFC3H1, ZFP3, ZFX, ZMYND8, ZNF106, ZNF446, ZNF532, ZNF608, ZNF638, ZNF687, ZNF703, ZNF814, ZNF827, ZSCAN5A, ZZEF1
Column: CCS3-20-e70112-s006.xlsx-Sheet1-Gene_Symbol

Paper: PMC13712449
